Gene lists read by software from the paper's tables and supplementary files (Rummagene). Names were converted to human gene symbols, whatever the organism studied; row order is not kept.

Genes (14): TMPRSS11D, CNTNAP2, SLIT2, CTRB1, CTSD, CPA1, CPA2, LIPA, PNLIPRP1, CTRL, KLKB1, LCT, SLC12A2, ABAT
Column: media-2.pdf-11-Gene_symbol

Paper: PMC10862705
